Paper: PMC2268240
Source: Rummagene, which extracts columns of genes from supplementary tables. Genes are given as human symbols even where the study used another organism, and not in the table's order.

Column: pcbi.1000011.s004.xls-Feuil1-Unnamed_1; pcbi.1000011.s004.xls-Feuil1-Unnamed_10
Caption: entry into the cell cycle [27]. We manually verified each of these 188 genes (**Table S3**)  Detailed annotation of genes used to calculate proliferation level.(0.14 MB XLS)  Click here for additional data file
Genes (180): ACLY ADARB1 AGGF1 AGPAT4 ALG14 ANLN ANP32A AP1G1 APEX2 ARHGAP9 ASF1A ATP6V0A4 ATXN3 AURKA AVL9 BRCA1 BTBD9 BUB1 BUB1B CCNA1 CCNB1 CCNB3 CCNE1 CDC20 CDC25A CDC25B CDC45 CDC6 CDK3 CHAF1B CHEK1 CHSY1 CHTF18 CIT CKS1B COPS5 DCTD DDX11 DGCR8 DLGAP5 DONSON DTL DUSP12 DUT ECT2 EDC3 EED EHMT2 EMC2 ERCC1 ERCC5 ESCO1 EXO1 EZH1 FBXL7 FEN1 FIG4 GAB2 GET3 GINS1 GINS2 GLCE GLE1 GTF2E1 GTF3C5 HASPIN HAT1 HLCS HLTF HORMAD2 INTS4 JARID2 KIF18A KIF23 KIF4A KMT5B LIG1 LUC7L3 MAD2L1 MARS2 MASTL MCM2 MCM3 MCM3AP MCM4 MCM5 MCM6 MCM7 MEAK7 MELK MLH1 MND1 MRE11 MRPL36 MSH2 MSH5 MTERF3 NCAPD2 NCAPG2 NDC1 NDC80 NSD1 NSMCE4A NUDT21 NUP93 ORC2 ORC5 PCNA PDS5B PIGU PIGV PKMYT1 PMS2 POLA1 POLA2 POLD1 POLD2 POLE2 POLH PRIM1 PRIM2 PRPF18 PRUNE1 RAD21 RAD50 RAD51 RAD54L RASSF8 RBBP5 RCC2 REXO1 RFC2 RFC3 RFC4 RFC5 RMDN1 RMI1 RPA1 RPS6KA6 RRM1 RRM2 RTF1 SDF4 SEPTIN8 SETD2 SLC25A25 SLC2A1 SMC2 SMC3 SMC4 SMC5 SMC6 SSRP1 STX1A SUPT16H TAF2 TAOK3 TBC1D20 TCF25 TCP11L2 THOC1 THUMPD1 TMEM39A TRAIP TRIP13 TRMT13 TSEN2 TUBG2 UNG USP1 USP10 USP46 UVRAG VAC14 VPS33B WAPL WDHD1 WEE1 XPA XPO1
